Gene lists read by software from the paper's tables and supplementary files (Rummagene). Names were converted to human gene symbols, whatever the organism studied; row order is not kept.

Genes (19): ASPN, BMP2, BMP4, CCN4, CNN1, CXCL1, CXCL8, DCN, EYA1, GNAS, ICAM1, IGF1, MEOX2, MN1, MSX2, OGN, OMD, PRRX1, SFRP2
Column: v1.xml-Table_1-Symbol

Paper: PMC4439347
